Paper: PMC5660188
Source: Rummagene, which extracts columns of genes from supplementary tables. Genes are given as human symbols even where the study used another organism, and not in the table's order.

Column: 41598_2017_14755_MOESM2_ESM.xlsx-Sheet1-EntrezGeneSymbol
Caption: Supplementary Dataset 1
Genes (1043): A2M, ABL1, ABL2, ACAN, ACE2, ACP1, ACP5, ACVR1B, ACVRL1, ACY1, ADAM12, ADAM9, ADAMTS1, ADAMTS13, ADAMTS15, ADAMTS4, ADAMTS5, ADCYAP1, ADGRE2, ADGRG5, ADIPOQ, ADSL, AFM, AGER, AGR2, AGRP, AGT, AHSG, AIF1, AIMP1, AIP, AK1, AKR1A1, AKR7A2, ALB, ALCAM, AMH, AMHR2, AMN, ANG, ANGPT1, ANGPT2, ANGPT4, ANGPTL3, ANGPTL4, ANP32B, ANXA1, ANXA2, ANXA6, APCS, APOA1, APOB, APOD, APOE, APP, AREG, ARG1, ARID3A, ARPP19, ARSA, ARSB, ARTN, ASAH2, ASGR1, ATP5F1B, AURKA, AURKB, AZU1, B2M, BCAM, BCAN, BCAR3, BCL2, BCL2A1, BCL2L1, BDNF, BGN, BIRC3, BIRC5, BIRC7, BMP1, BMP10, BMP6, BMP7, BMPER, BMPR1A, BMPR2, BMX, BOC, BPI, BRF1, BSG, BST1, BTK, C1QBP, C1R, C2, C3, C5, C6, C7, C9, CA1, CA10, CA13, CA2, CA3, CA4, CA6, CA7, CA9, CADM1, CADM3, CALR, CAMK1, CAMK1D, CAMK2A, CAMK2B, CAMK2D, CAMKK1, CAPG, CASP10, CASP2, CASP3, CAST, CAT, CBX5, CCDC80, CCL1, CCL11, CCL13, CCL14, CCL15, CCL16, CCL17, CCL18, CCL19, CCL2, CCL20, CCL21, CCL22, CCL23, CCL24, CCL25, CCL27, CCL28, CCL3, CCL3L1, CCL4L1, CCL5, CCL7, CCL8, CCN2, CCN4, CCNB1, CD109, CD163, CD200, CD200R1, CD207, CD209, CD22, CD226, CD27, CD274, CD300C, CD33, CD36, CD4, CD40LG, CD48, CD55, CD5L, CD70, CD80, CD84, CD86, CDC37, CDC42BPB, CDH1, CDH12, CDH15, CDH2, CDH3, CDH5, CDH6, CDKN1B, CDNF, CDON, CFB, CFC1, CFD, CFH, CFHR5, CFI, CFL1, CFP, CHEK1, CHEK2, CHIT1, CHL1, CHRDL1, CHST15, CHST2, CHST6, CKAP2, CKB, CKM, CLEC11A, CLEC1B, CLEC4M, CLEC7A, CLIC1, CLU, CMA1, CMPK1, CNDP1, CNDP2, CNTF, CNTFR, CNTN1, CNTN2, CNTN4, CNTN5, COL18A1, COL23A1, COL8A1, COLEC11, COLEC12, COMMD7, COTL1, CPB2, CPE, CPNE1, CRIPTO, CRISP3, CRK, CRLF2, CRP, CRTAM, CSF1, CSF1R, CSF2, CSF3, CSF3R, CSK, CSNK2A1, CST1, CST2, CST3, CST4, CST5, CST6, CST7, CTF1, CTLA4, CTSA, CTSB, CTSC, CTSD, CTSE, CTSG, CTSH, CTSS, CTSV, CTSZ, CX3CL1, CXCL1, CXCL10, CXCL11, CXCL12, CXCL13, CXCL16, CXCL5, CXCL6, CXCL8, CYCS, CYP3A4, DAPK2, DBNL, DCN, DCTN2, DCTPP1, DDC, DDR1, DDR2, DDX19B, DHH, DIABLO, DKK1, DKK3, DKK4, DKKL1, DLL1, DLL4, DMP1, DNAJB1, DNAJC19, DPP7, DPT, DSC3, DSG1, DUSP3, DYNLL1, DYNLRB1, DYRK3, ECE1, ECM1, EDA, EDA2R, EDAR, EEF1B2, EFNA4, EFNA5, EFNB3, EGFR, EHMT2, EIF4A3, EIF4EBP2, EIF4G2, EIF5, EIF5A, ELANE, ENG, ENPP7, ENTPD1, ENTPD3, ENTPD5, EPB41, EPHA1, EPHA10, EPHA2, EPHA3, EPHA5, EPHB2, EPHB4, EPHB6, EPO, EPOR, EPS15L1, ERAP1, ERBB2, ERBB3, ERBB4, EREG, ERP29, ESAM, ESD, ESM1, ESR1, ETHE1, F10, F11, F2, F3, F5, F7, F9, FABP3, FABP5, FAM107A, FAM107B, FAP, FASLG, FCAR, FCER2, FCGR1A, FCGR3B, FCN1, FCN2, FCN3, FCRL3, FER, FETUB, FGF1, FGF10, FGF12, FGF16, FGF17, FGF18, FGF19, FGF2, FGF20, FGF23, FGF4, FGF5, FGF6, FGF7, FGF8, FGF9, FGFR1, FGFR2, FGFR3, FGFR4, FGG, FGR, FLRT1, FLT3, FLT3LG, FLT4, FN1, FOLH1, FRZB, FST, FSTL3, FUT3, FUT5, FYN, GAPDH, GAS1, GCG, GCKR, GDF11, GDF2, GDF5, GDF9, GDI2, GFAP, GFRA1, GFRA2, GFRA3, GHR, GNLY, GNS, GOT1, GP1BA, GP6, GPC2, GPC3, GPC5, GPI, GPNMB, GPT, GRAP2, GREM1, GRK2, GRN, GSN, GSTA3, GSTP1, GZMA, GZMB, GZMH, H1-2, H2AZ1, HAMP, HAPLN1, HAT1, HAVCR2, HBEGF, HCK, HDAC8, HDGFL2, HGF, HGFAC, HIBADH, HINT1, HIPK3, HJV, HMGB1, HMGCR, HMOX2, HNRNPA2B1, HNRNPAB, HNRNPK, HP, HPGD, HPX, HRG, HS6ST1, HSD17B1, HSD17B10, HSPA1A, HSPA8, HSPD1, HTRA2, IBSP, ICAM1, ICAM2, ICAM3, ICAM5, ICOS, ICOSLG, IDE, IDS, IDUA, IFNA2, IFNG, IFNGR1, IFNL1, IFNL2, IGF1, IGF1R, IGF2R, IGFBP1, IGFBP2, IGFBP3, IGFBP4, IGFBP5, IGFBP6, IGFBP7, IL10, IL10RB, IL11, IL11RA, IL12RB1, IL12RB2, IL13, IL13RA1, IL15RA, IL16, IL17A, IL17B, IL17D, IL17F, IL17RA, IL17RB, IL17RC, IL17RD, IL18BP, IL18R1, IL18RAP, IL19, IL1A, IL1B, IL1R1, IL1RAP, IL1RAPL2, IL2, IL20, IL20RA, IL22, IL22RA1, IL22RA2, IL23R, IL24, IL25, IL27RA, IL2RA, IL2RG, IL3, IL33R, IL34, IL36R, IL37, IL3RA, IL4, IL4R, IL5, IL5RA, IL6, IL6R, IL6ST, IL7, IL7R, IMPDH1, IMPDH2, ING1, INHBA, INS, INSR, ITIH4, JAG1, JAG2, JAK2, JAM2, JAM3, JAML, KAT6A, KDR, KIF23, KIR2DL4, KIR3DL2, KIR3DS1, KIRREL3, KIT, KLK11, KLK12, KLK13, KLK14, KLK3, KLK4, KLK5, KLK6, KLK7, KLK8, KLKB1, KLRF1, KLRK1, KNG1, KPNA2, KPNB1, KRAS, KREMEN2, KRT18, KYNU, L1CAM, LAG3, LAYN, LBP, LCK, LCMT1, LCN2, LCORL, LDHB, LEP, LEPR, LGALS2, LGALS3, LGALS3BP, LGALS4, LGALS8, LGMN, LIFR, LILRB1, LILRB2, LIN7B, LMNB1, LPO, LRIG3, LRP8, LRPAP1, LRRTM1, LRRTM3, LSAMP, LTA, LTA4H, LTBR, LTF, LY86, LY9, LYN, LYVE1, LYZ, MAP2K1, MAP2K2, MAP2K4, MAPK1, MAPK11, MAPK12, MAPK13, MAPK14, MAPK3, MAPK8, MAPK9, MAPKAPK2, MAPKAPK3, MAPKAPK5, MAPT, MASP1, MATK, MATN2, MATN3, MB, MBD4, MBL2, MDH1, MDK, MDM2, MED1, MEPE, MET, METAP1, METAP2, MFGE8, MFRP, MIA, MICA, MICB, MIF, MMEL1, MMP1, MMP10, MMP12, MMP13, MMP14, MMP16, MMP17, MMP2, MMP3, MMP7, MMP8, MMP9, MPL, MPO, MRC1, MRC2, MSLN, MSN, MSR1, MST1, MST1R, NAAA, NACA, NAGK, NAMPT, NANOG, NAPA, NBL1, NCAM1, NCK1, NCR1, NCR2, NCR3, NGF, NID1, NID2, NLGN4X, NME1, NME2, NMT1, NOG, NOTCH1, NOTCH2, NOTCH3, NPPA, NPPB, NR1D1, NR3C1, NRCAM, NRP1, NRXN1, NRXN3, NSFL1C, NTF3, NTF4, NTN4, NTRK1, NTRK2, NTRK3, NUDCD3, NXPH1, OCIAD1, OLFM4, OLR1, OMD, OPCML, OSM, P4HB, PA2G4, PAFAH1B2, PAK3, PAK5, PAK6, PAPPA, PARK7, PCNA, PCSK7, PCSK9, PDCD1LG2, PDE11A, PDE2A, PDE3A, PDE4D, PDE5A, PDE7A, PDE9A, PDGFA, PDGFB, PDGFC, PDGFRB, PDIA3, PDK1, PDPK1, PDXP, PEBP1, PECAM1, PES1, PF4, PFDN5, PGAM1, PGD, PGF, PGK1, PGLYRP1, PI3, PIGR, PIK3CG, PIM1, PKM, PLA2G10, PLA2G1B, PLA2G2A, PLA2G2E, PLA2G5, PLA2G7, PLAT, PLAU, PLAUR, PLCG1, PLG, PLK1, PLXNC1, POMC, PON1, POR, POSTN, PPA1, PPBP, PPIA, PPIB, PPID, PPIE, PPIF, PPP3R1, PPY, PRDX1, PRDX5, PRDX6, PRKACA, PRKCA, PRKCB, PRKCD, PRKCG, PRKCI, PRKCQ, PRKCZ, PRL, PRLR, PROC, PROK1, PROS1, PRSS1, PRSS2, PRSS22, PRSS27, PRSS3, PRTN3, PSMA1, PSMA2, PSMA6, PSMD7, PSME1, PSME3, PSPN, PTEN, PTGS2, PTH, PTHLH, PTK2, PTK6, PTN, PTPN1, PTPN11, PTPN2, PTPN6, PYY, RAC1, RAD51, RAN, RARRES2, RASA1, RB1, RBM39, RBP4, RELT, REN, RET, RETN, RGMA, RGMB, ROBO2, ROBO3, ROR1, RPS27A, RPS3, RPS6KA3, RPS6KA5, RPS7, RPSA, RSPO2, RTN4R, S100A9, SAA1, SBDS, SCARB2, SCARF1, SCARF2, SCGB2A1, SCT, SELE, SELL, SELP, SEMA3A, SEMA3E, SEMA6A, SERPINA1, SERPINA3, SERPINA4, SERPINA5, SERPINA6, SERPINA7, SERPINC1, SERPIND1, SERPINE1, SERPINE2, SERPINF2, SERPING1, SET, SEZ6L2, SFN, SFRP1, SFTPD, SGTA, SH2D1A, SHBG, SHC1, SHH, SIGLEC1, SIGLEC14, SIGLEC6, SIGLEC7, SIGLEC9, SIRT2, SKP1, SLAMF6, SLAMF7, SLC25A18, SLITRK5, SLPI, SMPDL3A, SNRPF, SNX4, SOD1, SOD2, SORCS2, SPARC, SPARCL1, SPHK1, SPHK2, SPINT1, SPINT2, SPOCK1, SPOCK2, SPON1, SPTAN1, SRC, SSRP1, SST, STAB2, STC1, STIP1, STK16, STK17B, STX1A, SYNCRIP, TACSTD2, TBK1, TBP, TEC, TEK, TF, TFF3, TFPI, TG, TGFB1, TGFB2, TGFB3, TGFBI, TGFBR2, TGFBR3, TGM3, THBS1, THBS2, THBS4, TIE1, TIMP1, TIMP2, TIMP3, TK1, TKT, TLR2, TMPRSS15, TNC, TNF, TNFAIP6, TNFRSF10A, TNFRSF11A, TNFRSF11B, TNFRSF12A, TNFRSF13B, TNFRSF13C, TNFRSF14, TNFRSF17, TNFRSF18, TNFRSF19, TNFRSF1A, TNFRSF1B, TNFRSF21, TNFRSF4, TNFRSF6B, TNFRSF8, TNFRSF9, TNFSF11, TNFSF12, TNFSF13B, TNFSF14, TNFSF15, TNFSF18, TNFSF4, TNFSF8, TNFSF9, TNNI2, TNNI3, TOP1, TPI1, TPM1, TPM2, TPO, TPSB2, TPSG1, TPT1, TSLP, TXNDC12, TYK2, TYMS, TYRO3, UBE2I, UBE2L3, UBE2N, UCHL1, UFC1, UFM1, ULBP1, ULBP2, ULBP3, UNC5C, UNC5D, VCAM1, VEGFA, VEGFC, VIP, VTA1, VWF, WFIKKN1, WFIKKN2, WIF1, WNT7A, XCL1, XPNPEP1, XRCC6, YES1, ZAP70
